Paper: PMC13733870
Gene lists read by software from the paper's tables and supplementary files (Rummagene). Names were converted to human gene symbols, whatever the organism studied; row order is not kept.

Column: NIHPP2026.10.25.761687V1-supplement-1.pdf-0-Gene_symbol
Genes (22): AIM2 ALOX15 ANXA3 C2 CACNG6 CASP5 CXCL8 FGF13 HRK IL5RA MCEMP1 MGAM2 PLAAT5 PLVAP PMP22 PRSS33 SFRP2 SHOC1 SIGLEC8 SOCS3 SPNS3 TLR5

Column: NIHPP2026.10.25.761687V1-supplement-1.pdf-1-Gene_symbol
Genes (27): ANKRD22 BATF2 C1QA C1QB C1QC CACNA1E CAPN13 CD177 CD274 CNGB1 FAM20A FCGR1A GALNT14 GBP6 ITGA7 KREMEN1 LIPM MAOB MYO10 NRN1 PDCD1LG2 SEPTIN4 SERPING1 SLC26A8 SMTNL1 TMT1B ZDHHC19

Column: NIHPP2026.10.25.761687V1-supplement-1.pdf-3-Target
Genes (16): ANXA3 C1QB C2 CD274 CXCL8 FGF13 HRK ITGA7 KREMEN1 MAOB MGAM2 MYO10 PLAAT5 PMP22 SEPTIN4 SERPING1
